Gene lists read by software from the paper's tables and supplementary files (Rummagene). Names were converted to human gene symbols, whatever the organism studied; row order is not kept.

Genes (89): COL14A1 LAMA1 ACTB ITGA8 CTNNA1 CD44 MMP9 MMP10 ITGA2 ITGB4 COL6A2 COL7A1 ITGA1 COL15A1 HAS1 LAMC1 ADAMTS1 MMP1 HPRT1 THBS3 CTNND2 ITGB1 CCN2 MMP8 MMP7 TIMP1 LAMA2 SELL MMP16 MMP14 GAPDH ITGB3 MMP11 ECM1 MMP2 ITGAV COL4A2 VCAM1 CTNNB1 SPP1 TIMP2 COL12A1 ICAM1 LAMB3 COL11A1 VTN ITGA3 LAMB1 COL1A1 SELP ITGAL ADAMTS13 THBS2 PECAM1 THBS1 ADAMTS8 ITGB5 FN1 CNTN1 NCAM1 MMP12 VCAN COL5A1 RPLP0 ANOS1 SGCE TIMP3 ITGA6 ITGAM ITGB2 MMP13 SPARC CLEC3B TGFBI CDH1 ITGA4 ITGA7 CTNND1 MMP15 COL16A1 ITGA5 MMP3 SELE B2M COL8A1 TNC COL6A1 LAMA3 SPG7
Column: mmc2.xlsx-Sheet1-Unnamed_3

Paper: PMC12433510
